Paper: PMC12615703
Gene lists read by software from the paper's tables and supplementary files (Rummagene). Names were converted to human gene symbols, whatever the organism studied; row order is not kept.

Column: 41598_2025_Article_23516.nxml-Table_2-Gene
Genes (5): NR3C2, THRB, CDKN2A, DNMT1, GAPDH
